Paper: PMC11882776 (part 8 of 14)
Source: Rummagene, which extracts columns of genes from supplementary tables. Genes are given as human symbols even where the study used another organism, and not in the table's order.

Column: 41598_2025_89760_MOESM4_ESM.xlsx-CD8_Tem-gene
Genes (1637): IQGAP2 TIMELESS SLC16A7 CCND2 ATP8B2 RPF2 TANC2 SERTAD2 SMS VAT1 GZMK MXD4 TRIP10 LYST CDK9 ERC1 CNOT12 FBXW4 TRMO IRF8 PDE4B GIMAP6 ATP1B3 BZW2 YPEL5 DOCK11 SLFN12L PPP2R5C TSPOAP1 NHERF1 LMNB2 YPEL3 INF2 CLASRP CTSW TP63 NFATC3 RAB13 TNS3 EVL KMT2D MLLT1 ANXA4 PLCXD1 MLLT6 MCM7 IL13RA1 PPIF MSN PLXNB1 TRAF3IP3 KLF2 AP2S1 TTLL12 PRDX1 WDR45B IL1RN VMP1 SIGIRR ICAM1 MAFB TBC1D9 MFSD1 GAA ATP2C1 POLA1 LPXN PKN1 CAPN1 HSPG2 GRK3 CERS6 FXYD5 STAMBPL1 SERPINB13 ARID3A DUSP23 SYTL3 MICALL2 SORL1 MCM2 NANS BRI3 GRINA TRIM22 ADCY7 S100A11 CTSD MYO1G IMPDH2 TRIB1 UBR2 BAIAP2L1 BTN3A1 PFN1 SLC2A1 OGA TFEB GNA15 LRRK1 CCM2 APOBEC3D CNTROB TGFBR2 ACP5 EBNA1BP2 INPP5F RCAN3 EGFR ANXA6 FDPS RIPOR2 APLP2 CDK13 FTL PER2 SIRPG RNF44 UGCG REEP3 RIN2 SERPINB5 S100A6 SLC1A5 PBXIP1 LGALS3 SFN CD96 ARHGAP30 ALCAM LZTS2 PDCD4 NAA20 CNDP2 NAPRT SLC20A2 CARHSP1 RRP1 IL2RB TUBB6 RASGRP1 PPT1 GIMAP4 TGFBR3 COMT ZNF385A LARS1 RRBP1 GIMAP7 ABI3 NDRG1 PCM1 ATP2A3 ZNF831 DOCK1 TTC13 ARHGAP4 EIF4G1 PERP PCNX2 SH2D3C BCL11B CDK4 TBC1D8 SERPINB6 HSPA8 MAP4K1 YOD1 ABL2 BACH1 HSPA1A TNFSF10 THOP1 APOL1 IL18BP HK2 TMT1A DAPP1 LAP3 LGALS9 MAFG CPPED1 KRT14 DUSP3 VAV3 TRAPPC10 DOCK9 PLXDC2 PFAS CD40 ARL8B TBC1D1 KRT15 CDH1 CDC42SE1 IL16 TNFRSF10B RESF1 TFCP2L1 EPS8L2 CKAP4 TNFAIP3 COL1A1 SSRP1 DHRS3 P4HA1 SERINC2 VEGFA CD247 PRNP PCNX1 MFSD12 MYOF HEXB PELI1 CD3D PRXL2A SEMA4A ERBIN S100A8 TPM2 SDC1 ITGA6 PHPT1 GRK2 CHMP4B NSMCE3 SAMD3 ENTPD1 IPPK ATN1 GPR132 FAM43A TRIOBP ANO9 SLC12A6 N4BP2L2 AHNAK EMP1 SELENOS NARS1 SH3KBP1 NECTIN4 CHD2 FABP5 NCK2 SLAMF7 PIK3CG SUN2 IKZF3 HMGN3 KLRC4 ADAT1 PRKCH PPARD FGL2 OS9 FAM162A TAGLN2 TOMM7 PKM ZBTB25 INCENP RHOF COL7A1 KRT5 PSMB10 CD2AP WIPF1 PCF11 NLRP1 PUS7 PTPN4 NRP1 EMP2 MYO19 PPRC1 GZMM CSRP1 F2R GOLIM4 TYROBP RRP12 PLXNB2 EPPK1 ZNF706 PHLDA1 MYDGF SCRN1 TUFT1 CFLAR MIMS1 CST7 CDYL MAT2A DDX17 GPNMB FEM1C KCNA3 PFKP JUND DENND1C KYNU PARP15 FNDC3B SDC4 RTN3 IPCEF1 DAAM1 RNF145 MYO6 IMPA2 ARHGAP45 PPP1R16A STX3 ST3GAL1 NUCB1 SCAMP4 TBX21 PAK1 RNF19B NAMPT RELB C1QC POLR2E ARHGAP9 PREX1 TOR1AIP2 ATP6AP1 CLIP4 NFKBIL1 DOCK2 PPM1F FOXO3 SYTL2 IP6K2 NDST1 SOD2 FLCN CPEB4 NFE2L1 SPATA20 ADGRG1 SRGN H1-4 FCER1G GNL3 INPP4A DGKA SKAP1 EPAS1 TUBA4A CLDND1 ELF3 RNH1 AP1B1 JPT2 SUMO3 STT3B S100A16 CELF2 SPN CSNK1E DSP ATF7IP LIG1 HELLS LTBR CD276 NRBP2 LY9 PIM3 YEATS2 IFRD2 SDF4 PIK3R5 NDUFS2 NCOA7 SMARCA2 ITGA1 ADAM19 SF3B1 SYVN1 PTPN12 ITPKC EHD1 LYZ CTSS FAM117A TIMM17A UBC HNRNPLL B4GALT1 DVL1 CLN6 SYNE1 PPP1R13L KAT6A KLF12 CYFIP2 PMVK ALDH2 CIRBP SH3PXD2B SP4 FBXO32 CAT KRT8 KDM5A UCK2 OBSCN EEF2K CD99 PPP4R1 CBX4 GLIPR2 SH3BGRL3 JAG1 ATP1B1 KCTD3 PBX4 CTNNBIP1 TNFRSF25 SLC2A4RG NPTN DSE PTTG1 SLC25A37 SNRNP200 TNFRSF21 CD44 SREBF1 KRT16 PLEKHG5 PRKCQ TMEM176B SPARC MTUS1 TNIK GALNT2 DAB2IP EMB GCLC SMCHD1 DENND2D SLF1 DDX24 PTK2 GSTK1 NIBAN1 MMP14 TRAK1 COX5B TXNDC5 TYMP CXCR4 EIF4EBP1 H1-0 RNF19A ZNF331 ACAP3 TPM4 PLAUR SLC38A1 GOLGA2 CTPS1 NUCB2 MYH9 RASA3 ITSN2 STK17B WARS1 ATP5MC3 RGS14 VDAC2 BIRC6 PDCD1 HCLS1 BTG1 LDLR SLFN5 STK10 ABCA1 LIMD2 SH3YL1 WSB1 CD74 MANBA HSPB1 DDAH2 TESPA1 MLLT3 ITGAV GZMA S1PR1 ITGB4 HDGFL3 ATM ORMDL3 APMAP TBC1D2B MAPK13 SAT1 LAPTM4B SARAF NCOR2 PLOD1 MKNK1 SIPA1 PNPLA2 CYBA ETS2 CCDC88A KLF7 RASGRP2 BICDL1 TBC1D4 NDFIP2 TRAF4 RFC2 MYO1F GATA3 MGAT1 SNX8 NPEPPS TRAF1 EGLN1 ARHGEF3 PPP1R16B SFI1 PES1 NINJ1 RNF213 ANXA5 HEBP1 TRIM25 SLC44A1 FADS2 DOCK5 ITK PSMB9 HES4 TSPO IRF6 RABGAP1L EPHA4 GLCCI1 WDFY2 SASH3 UBA52 ANXA2 CDKN1A PCED1B CD37 SH3GL1 MAL2 ZNF800 PACSIN2 MDK PTPN22 PLD2 ITM2C ACSL1 TXNDC17 PGGHG DOK2 FASN RAB31 OAZ2 RAB11FIP1 SPOCK2 PPM1K MAFF MARCKS NCOR1 SELENOP UBL3 LAX1 ANKRD37 STK4 CDC42BPB SEMA4C CHAF1A PSTPIP1 AGRN SLC66A2 RBL2 SLC15A3 EPHA1 HDLBP SP140 OXSR1 CCDC124 IRF3 TRIR ITGAL MACROH2A1 DENND4A LRRFIP2 APOE LPCAT1 TC2N BNIP3L P2RY10 TNFSF13 MAP3K13 SNX3 BTF3L4 CLEC7A OAS1 CNN3 CCDC88B ANXA2R PCNA NADK APOL6 UNC13D CLN8 GNL2 CCR4 FAT2 DSC3 EFNA1 TAPBP SCD PTGER4 IDH1 RASA2 SCML4 IER5 ARPIN EPC1 CDCP1 ZNF768 CENPP NIBAN2 TNRC6C HAVCR2 BSG NDUFB5 FGD2 CTSH PTGES2 LYAR TRAF5 TIMP1 CXCR3 PYGB ERCC1 AEN GNS TGFBI LCP2 PRKACB EEIG1 PFKFB3 LCP1 CNN2 HAPLN3 FNBP1 EPN1 FLI1 NOP16 ERGIC3 MAPRE2 CD24 ANKRD13D AGAP3 MVB12B ULK1 CPNE1 PDLIM7 FURIN CCR7 UBE2E2 CORO7 TMC6 CD47 MS4A6A AKAP13 ARHGAP26 CSNK1A1 ENY2 MBNL1 SLC39A1 GTPBP2 BASP1 PLCG1 CLK1 TTYH3 MYO1E STK39 KLF11 RSRP1 LGMN NME2 PPP1R18 ICOS SIDT1 PTMS SLC4A7 NLRC5 ENSA RIOK3 KDM4C RHOB CXCL16 EPHX1 ZNF101 ZBTB7B TCERG1 CSTB UNC93B1 CHST11 AKT1S1 ARHGAP15 GALM CD6 RCSD1 SAE1 PLXDC1 ANK3 PRRC2B DOCK8 HIVEP3 TIMM44 CRIP1 ADCY3 KMT2E NEK6 GAB3 ZFP36L2 EML4 NUSAP1 BAG1 PGM2 ARAP2 NAPA GPSM3 NUPR1 TMBIM1 OCIAD2 EXT1 RNF166 MXRA7 CD52 MTHFD1L ADAM9 MAN2B1 CALM1 C1QA SYNGR2 SMC4 IFI30 NOTCH2 OGT HOMER3 HSP90B1 CD55 MCM5 LMNB1 HMGB2 FOSL2 LGALS3BP DHCR24 TBCD HES1 NAB2 IRF1 PAXX LAMA5 ST6GALNAC6 RAD1 MXD1 KLF13 FXYD3 LRRC8C SAMD1 BIN2 HIPK2 NUP58 CD109 ETS1 PDE7A AAMP CTSL MIDN SOCS6 ARHGAP35 ERO1A RGCC IKZF1 PCSK7 CMTM3 SLAMF6 CRTAM TENT5C SPI1 ZBTB1 PLCL2 TBC1D9B PGRMC1 SPATA13 SCARB2 SCPEP1 BLVRB ACSL5 FCRL3 FUCA2 CLDN1 CEP170B IFITM3 LAG3 F11R CD2 KDM5B MROH1 ST14 CD83 MT2A TPD52L2 FLNB SIAH1 TRIO LSP1 MINK1 ZNF276 PLEKHF1 CYTH4 WNK1 ABHD12 PRF1 KLF6 MPZL1 CCNG2 LTA4H RAP1GAP2 MFN2 HDHD5 ATP6V0D1 CD28 RUFY3 MCOLN1 FDFT1 SESN3 SPINT2 ADM CSAD CNOT6L SREBF2 KDM2A S100A2 PRR5L TIMM13 CEP85 SPTSSA TFG ARL4C SLC3A2 SRC AQP3 PTPRK SLA PRDX6 FAT1 OTULIN SH3PXD2A LEPROTL1 RCCD1 SIRAL2 ARHGEF1 CSK NDUFS4 S100A14 NEMP1 POLD2 PTTG1IP CHIC2 EMP3 CDKN2B HERPUD2 JAK1 CLEC2B TUT4 RHOC CORO1C CORO1A NCKAP1L RAI1 VARS1 SACK1H VAPA MCOLN2 NRP2 CCND3 CDC25B ZBTB7A MYLIP DNASE2 CD9 LIME1 PSME1 P4HA2 ECHS1 LNPEP LIMA1 BTG2 FSCN1 CAPG MYC SVIL EIF4E3 NECTIN1 MCL1 DGKZ MIF CD14 DIAPH1 ABCA2 GNAQ RUNX3 CD48 KIF13A YWHAH AACS NHSL3 IL32 APOBEC3F INTS3 PDE3B MRC2 CYTIP UQCC2 LDAF1 CRACR2A ITM2A CARMIL2 PIK3R2 PLXNA1 TXNIP APEX1 MAPK1 MAST4 UQCRC1 LAT RGS12 RRM1 PRMT2IP CD8A MARCKSL1 TSC22D3 TMED9 ATP6V1B2 GGA2 SEPTIN6 ETV6 SLC6A8 SWAP70 PSAP PDIA6 RXRA WASF2 ALOX5 SSH3 EGR1 TRAT1 ZYX CD3G CBLB POLD1 AAK1 DOT1L C16orf54 TMEM181 PLCB2 MAP3K6 PNKD RNF125 CCDC9 CCDC69 SP110 PTPRF ID1 RCOR1 CLINT1 ACTG1 ATP8A1 DNAJB1 FCHO2 ITGB2 ATP2B4 CD68 SNX9 GBP5 SLC7A1 PSD4 LIMK2 NME1 PTPRC TBC1D10C THBD PTGFRN XBP1 FHIP2B ATP5F1A ITPRIPL2 DENND5A NUDC GPR65 ALS2CL KRT10 ASXL1 SLCO3A1 AHDC1 PKP1 PIP4K2A TNFSF9 CTTN LIX1L HCST STAT5B STAT4 GSDMB FCGRT CORO1B AFDN SLC20A1 P2RY8 CD84 PPP1R15A ACP2 IQSEC1 MXI1 TMX4 ENO1 ERRFI1 PTK2B LAMB3 NPC2 KLF5 CEBPG CCDC88C CYBB TNFAIP8 LMO4 TIGIT JAK3 SUSD3 NBL1 BICD2 SUN1 TERF2IP MTCL2 CAMK4 STK38 APOBEC3C TXLNA DDR1 SMAP2 RUSC1 ISG20 BCL9L GBE1 MYO1C TSPYL1 SMC2 CLTB TGFB1 NAGA YBX1 SMAD7 DSTN ACOT7 MKI67 CREG1 ITPRID2 IL2RG GAS6 KCNAB2 GPR171 APOBEC3G NKG7 LAD1 TMC8 PIK3CD RCC2 ZFYVE28 LCK FANCA FUCA1 CA2 PHC3 TELO2 TUBA1C PKD2 ZNF217 NSFL1C LRP1 UBA7 CDC42EP1 IER3 ELL2 BAIAP2 P2RX5 KRT13 ASAH1 PRKCB PTPRS MBP KLF4 CDC14A AP2M1 FGD4 GM2A APP RBM47 SP100 PLEKHB2 HMGCS1 CYLD EGLN3 NRIP1 C6orf132 FMNL1 ACAP1 SLC2A3 NECTIN2 STK17A MSRA AKNA DBNL SMARCB1 SYK RBM33 BOP1 ERN1 ATF3 JADE2 ITGB7 NT5DC2 GPX4 WDR82 ACVR1B MATK PNRC1 GSN CNTRL ZNF644 ST8SIA1 PIK3R1 EPHA2 ZNF516 EHF SERINC5 ZBTB38 N4BP1 FYN MBOAT7 CXCR6 DENND3 SYNE2 PSMD3 PTPN7 SEPTIN9 LAMP2 CALU MT-ND6 MT1X SEMA4D CTSB CARD11 RAC1 GADD45A RAP2B RAC2 ITPKB DYRK2 VPS13C KNTC1 FAM78A MYADM BAG3 PSMB5 CLDN7 QKI RAB34 B2M ATOSA DVL3 KLRD1 SEMA4B GNB4 UBASH3A STAT2 PNPO MARCHF5 MFNG FER SSR3 ACTN1 KRT6A ZAP70 AGAP2 BTN3A2 S100A13 PER3 OPTN ASPH CD4 ATOX1 C1QB LMNA SGK1 ARHGDIB SCO2 VEGFB PPP3CC SPINT1 NFIL3 MAFK CLUH CENPW SEPTIN1 CYB5R1 SQSTM1 DUSP7 CD3E NCKIPSD EIF6 JAML TMSB4X MYO1D SH2D1A CCL4 CTNNA1 TSEN54 PLSCR1 S1PR4 KIF21B STOM COTL1 SLC43A2 CIMAP1B NOTCH3 PARVG ICAM3 DAPK3 CLIC4 TNFAIP2 CYFIP1 NCAPG2 AOAH NFKBIZ GRK6 CCL5 CD53 TPD52 DEF6 SIT1 DDX5 TCF19 FMNL2 PLIN3 NUP210 CKS1B NCOA4 CTBP2 RASSF5 CST3 CASP8 TCF7 DST PDLIM5 KANSL1 SELPLG ORAI1 SERPING1 LRRC8A PFDN2 CDC42SE2 CTSZ CALR NFIC CSF2RB PUM3 PILRB IL12RB1 LITAF AKR1A1 CELSR1 SLC12A7 GIMAP1 MTERF4 FCRL6 ELF1 COLGALT1 TSR1 APOL3 DUSP2 AKT3 SBF1 MCM3 RREB1 TRIP6 TRIM8 RAPGEF6 MACF1 CEBPB FYB1 NEK7 TACSTD2 FCMR GYPC LGALS1 PGD EIF4A3 NIN ATP2A2 CTNND1 PEA15 SEC14L1 ATP6V0B ITGAX CHST12 KMT2A ZBP1 PDE8A DOCK10 GPRIN3 TFRC ECI1 SERPINH1 SFMBT2 CASK PLAAT4 MYBL1 SENP7 ARID4B IL20RB DIP2A ABCD1 ANKRD44 CD27 MED25 CAST KIAA1217 JUP TALDO1 PPFIBP1 PLD3 HECA S100A9 UTRN ZMIZ1 CIITA PSMB2 PDK1 GNG2 TTC39B YWHAG KLF10 ARRB1 ATF5 RIPOR1 CBX5 BRD2 SLFN11 RBM38 SHB GMFG SEPTIN8 PAPSS1 FAM107B SHISA5 TRIM29 IL7R VAMP2 PRCP RHOH KAZN YBX3 TXNRD1 CLEC2D CDK2AP1 CTTNBP2NL KDM5D PITPNC1 PYHIN1 ZBTB4 BCKDK PIK3IP1 BMP2K NOP53 ZC3HAV1 RNF141 DUSP4 ELK4 GIMAP5 KRT19 SH2D2A TRANK1 PARP8 CIB1 AK1 TYMS BHLHE40 DYNLL2 NELL2 NR4A1 TICAM1 HMOX1 SLC16A3 EPB41 GPI IRS2 MSL2 H3-3A PNN KCTD12 TNRC6B LAPTM4A CCDC50 SRRM1 LRBA NCF4 IL10RA FHL3 DFFA VASH1 ITGA2 RGS1 SLA2 NFKBIE PRPF38B BIN1 MCM4 CD63 EOMES MKNK2 NET1 HSD17B4 CD5 TUBB LAIR1 CDKN2A PLEKHG3 TAGAP RC3H2 SEMA3F DEDD2 ADI1 BTN3A3 ACACA HMOX2 MGAT4B RNPEPL1 RAB7A HAPSTR1 MAP3K7 DLG5 ZSWIM6 FTH1 PLBD2 TRPV2 HMG20B FASLG TAX1BP3 CTNNB1 CCSER2 MBD2 CCR5 MEF2A CEBPD DPYSL2 DSG3 SLC43A3 EVI2B AGTPBP1 RFFL RHCG TIMP2 MTSS1 GIPC1 BRI3BP GIMAP2 SMC6 PDLIM2 GSTP1 PALM2AKAP2 FGD3 CEMIP2 CYB561A3 NEDD4L S100A10 DBI ARHGAP25 GRN RAB11FIP4 TCF4 GZMH IGFLR1 ABCC5 BST2 ELOVL5 KLRG1 LRCH4 LYN TSPAN3 OXNAD1 TMEM71 PDXK SLC9A7 CLCN7 SLC16A1 SOX4 TEX2 GRAP2 IGFBP4 AGFG2 PRDX4 NAV1 TUBGCP6 THEMIS WAS YWHAE IL21R ST8SIA4 CKLF ATXN7 VAMP8 STMN1 CYC1 RNF144B EIF1 ARID5A IFI27 SIL1 MAPK6 KLHDC4 MUC1 ID3 GPC1 OASL IL6R TTF2 CSF2RA CD151 GPR174 ITGA3 PRKD2 GATD1 ACADVL ENG PLAU NCKAP1 RAB10 PAG1 ACIN1 P4HB CD69 ADAM15 SNRK PDE4D MGST2 MTHFD1 RASAL3 RNF130 CDKN1B RELT WLS LONP1 HEBP2 HS6ST1 BCL2L2 DDX6 DSC2 SPATS2L AHR JMJD6 CD7 TNS4 APBB1IP INAVA VAMP1 NCAPD2 IDS ITGB5 FANCI TSC22D4 PLEKHM2 PHC2 HELB KRT17 IFNGR2 DTHD1 RBM15 TTC39C SHTN1 LBH SLC29A1 NBEAL2 PRKCD ADAR PLCB3 CEP85L HDGF AHCY CASZ1 INPP5D NFE2L2 PISD NAGK ZNF532 NFATC2 KIAA0930 KLRK1 CHP1 STX7 MGAT4A PITPNA NLRC3 PPP4R2 CSTA RAB27A ZEB2 CMTM6 ARHGEF10L ITGA4 SNRPN TSPYL2 SYNRG UPP1 ATXN1 GLUL SKI ADGRE5 QSOX1

Column: 41598_2025_89760_MOESM4_ESM.xlsx-CD8_Teff-gene
Genes (2166): ADSS2 UCK2 IGFBP4 TIMP2 CRTAP TP53INP1 YPEL5 FLNB TMC6 RASGRP1 CIMAP1B CERS6 RUFY3 HAPSTR1 APRT ZNF544 ANXA6 PKN1 DOT1L NDST1 CDK2AP1 QSOX1 DOCK11 COPE TRAF1 GEMIN7 OGA CNDP2 VAMP1 CD84 EXOSC9 SH3KBP1 RTN4 INAVA BRD2 DDX24 GRK3 EXOSC4 ARPC1B CASP9 DUSP5 SYNE1 ALKBH5 KMT2A WNK1 REPIN1 SCD TIMM44 KRT19 SNX9 SPINT2 ATP5F1E ATXN1 PRKCB CDC25B NCOR2 MVB12B IGBP1 CKS1B NPEPPS UBL5 MFSD6 GPR137B TNFRSF21 NAB2 EMP2 KYNU PPP1R11 MEGF6 NDFIP1 PIP4K2A LNPEP GLCCI1 RASSF5 HEXB CTSL L3MBTL3 STIMATE MAFF VAC14 ALDH2 NCOR1 TYROBP NUFIP2 JAKMIP2 CORO7 DOCK1 GPBP1 MCM2 GIMAP1 ANO9 DSC2 IPPK FOXO3 DDX60L TNFAIP8 HAUS3 JADE2 CCR4 RTL6 ORAI1 NUP98 IRF4 PSME4 UBAC1 ASPH NOP16 SC5D LGMN NFKBIL1 EXOC6B NT5DC2 LMNA MXI1 UBE4A SYNE3 BATF ITGA1 DDX5 SMAP2 OCIAD2 CD44 INPP5D NEDD4L KLF11 NDUFB10 TRIM22 NOTCH1 KCNA3 RSBN1L CPOX GOLGA2 TTC39B ARPC5L ATAD3B MAT2A GATD1 SH3GL1 ID3 CSTA SLAMF1 FUCA1 HDAC1 COMTD1 MAFG TMED9 BCL2 GNA13 AKAP1 CCDC91 CSTB NELL2 FBXL3 TINF2 SLC16A1 TMEM50A DUSP10 NLRC5 CTBP2 CYBB SP2 USP25 AKNA LPCAT1 PDE3B AGAP2 SH3TC1 SETX QTRT1 LCP1 SRSF8 MPZL1 EEF2K ZBTB18 SPTAN1 RFX7 TRMO RNF157 SPATA20 LRCH4 CLDN7 KLF3 FGL2 PLEKHG3 GPX4 YAF2 CSGALNACT1 AGAP3 GTPBP2 COMMD7 ACTN1 FAM234A KCTD3 F11R KLF12 TRAF3IP3 PARP15 PITPNC1 YWHAE SMARCA5 SLC25A39 VCPIP1 HSP90B1 ERBIN APOBEC3F COX7A2L IL12RB1 CCDC141 OSTF1 UNC93B1 SDC4 SORBS3 MUC1 RABAC1 PSMB10 TCF19 TXNIP RAB14 CCDC186 RTN3 RABGAP1L NIBAN2 TNS4 YEATS2 EPHA1 ITGB2 PICALM TIGIT ACADVL AP1B1 ITPRIPL2 COPB1 ATP2A3 ATP1B1 CASP4 DRAP1 SIGIRR BOP1 KIAA0040 PHF11 MKI67 THUMPD1 PRKD2 PIK3IP1 BTN3A1 PCNX1 MFSD1 CLN8 PLIN3 SPATA13 PSMB8 EPC1 CTSW STK26 TUT7 MAD1L1 HACL2 LDAF1 DENND4A CARMIL2 SEH1L NDRG1 ZNF655 FANCA GNL2 TUBB6 BNIP3L CEBPD SNRK CREBBP TATDN2 YBX1 PRKCH GLUL JAK1 MAPK1 AP1M1 CERS2 SFMBT2 TUBA1C FXYD3 BAK1 GNB4 IFITM1 RAB31 ATP8A1 PRXL2A SURF4 MGAT4A SRC GM2A KRT14 CUX1 SARAF WDFY2 MGST2 NAB1 NOP58 IFI27 APP CAP1 TRAPPC10 FYN TAGAP ZMIZ2 TRAM1 TRPV2 GIMAP8 ELF1 CD276 SLC2A1 TNRC6B EPC2 EEIG1 DSC3 SYNGR2 VPS45 BICRAL ABI3 CD68 KIAA0825 PWWP2B NUCB2 MYBBP1A RSF1 ATP8B2 BIN1 AACS CXCR3 TPP2 ERAP1 GPR65 SAMSN1 KIAA0513 SLFN5 DTX3 WDR45B ATOX1 CSAD TBC1D9 SLC1A4 CHD8 DAAM1 PRRC2C CEMIP2 S100A8 PSAP GZMM PKD2 RREB1 CABIN1 MAP2K2 PREX1 EMC7 VMP1 KRT17 SYS1 GAS6 LIMD2 FCHO2 UBL3 TSEN54 ANXA4 NUP62 RAB24 GBE1 BIN2 ZDHHC2 CD9 CHIC2 SHKBP1 HOMER3 ZNF276 MYO1D ACTR2 FCER1G IL32 CDC42SE1 MMP14 CREM UBR2 FAT1 NFATC2 ITGA4 CYFIP1 RNF7 IL2RB ABHD3 MPHOSPH9 SELENOK LYST B3GNT2 COTL1 LSP1 BAG1 ATP6V0B ATN1 TRAF7 SMCHD1 OGT NMRK1 TSPAN3 S100A13 RESF1 S100A14 CRACR2A CBFB ETFB SASH3 TRERF1 AKT1S1 PIK3R5 HNRNPLL SH2D3C PLCXD2 IQGAP2 MICU2 MDFIC RMND5B HDGFL3 AHCYL1 RUSC1 SLC4A7 LINS1 INF2 TRIM44 ITPRID2 DVL1 PACSIN2 UBE2D3 DKC1 ABCD2 RNF125 NUPR1 CDC42BPB GSDMB GAB3 MAPK7 CD48 SLC38A1 IFNGR1 UBE2V1 SOX4 POLD2 ARHGAP45 LASP1 RGS19 CD53 NUP58 CMC2 MYO1C CORO1B CHD2 TNRC6C MYOF MSI2 APOBEC3G PPM1G CDYL C1QA STAT2 GCLC DAB2IP PFDN5 SNX20 SPI1 NAA20 S100A11 ACAP3 KLF9 HELB CLIC1 ARID5B SUN2 PPM1B STAU2 SLC20A2 CIITA SERINC2 VPS13C FIP1L1 CST3 ANKRD44 PPP4R1 TSPYL2 LATS1 PPM1M SP110 PPWD1 FTL CLPP MCM4 SLC25A13 PDE4B GNL3 TOR1AIP1 RIOX2 DEF6 SNU13 HERC1 CYBA CCDC7 ATP5MG TRIO RCSD1 NEDD9 FAT2 RNF6 IFNG RHOH MARK2 HGSNAT VPS37B VAT1 FAM3C BIRC2 MAN2A1 SOD2 ZNF516 MAST4 CALCOCO2 VDAC2 CDS2 ZGPAT SSRP1 TIAL1 MTUS1 KLF6 HMOX1 OAZ2 TAP1 MCOLN2 ECI1 QSER1 PHF5A NEK7 COMMD6 XPO6 MRFAP1L1 CNN3 NAV1 GIMAP5 FGD4 TRIP12 CXCR6 SPINT1 ACAD9 TOB1 RAC2 AUP1 BIRC3 LYN RBMS1 CLDND1 CTCF CASP8 UBB AKIRIN1 HMOX2 UBE2Q1 ACTR3 KIAA1217 KIF13B GSTP1 NIN TAX1BP1 PPP1R37 CLIC5 PBX4 ST8SIA4 RAC1 TMEM43 CCDC88A DTHD1 PPP6R1 TMEM140 CSK TMEM245 CD3D R3HDM1 ZNF316 PPFIBP1 TRPS1 HMGCS1 AKT3 CTNNA1 SIN3A DHCR24 UBXN1 KMT2E ST14 SH2D1A SPOCK2 CEP128 LRBA TTC39C CD3G TBC1D9B MICAL3 PCED1B DOCK5 CAMSAP1 GIMAP2 NRBP1 DAXX ZNF146 PTGFRN EXOC2 YWHAG NCKAP1L FABP5 HGS KDM4B HDHD5 PSMA7 MBOAT7 ZNF385A NFE2L1 DOK2 HS3ST3B1 ACP2 VIM HCLS1 FCGRT IDH2 BLVRB PLCL2 ESYT1 NAT9 ORMDL3 SRGN TBC1D1 STK39 IFI30 KCTD12 EGFR PFAS RIPOR2 OBSCN SNRPN SELENOP ENO1 RHBDF2 CXCR4 RANGAP1 MAN1A1 LGALS3BP NLRP1 BTG2 SCAMP2 STAG2 PTK2 DNAJB1 JUN F2R GTF2B CD151 CTDSP1 LAPTM5 RAB34 MSN SH3BP5 SAT1 CDC42EP1 ARHGAP15 TBC1D2B BRD10 GIT2 NSMCE3 TEX2 MXD4 SKAP2 SEL1L3 CD2 PHTF1 AKTIP PYGB WDR26 KMT2D GGA2 DMWD TANK RAB35 CD63 SLC6A6 CCM2 PCBP1 SAMD3 ZNF496 STAU1 LY9 SLC2A4RG ERCC1 SKAP1 PTPRS GMIP FGD2 ZAP70 NADK CCDC69 SLC38A7 PTPRK SPSB1 CA2 NSMAF ELK4 RUNX3 CRLF3 NRP2 ASXL1 ADM SLC9A7 AFDN IL1RN UPP1 VASH1 ATF5 CDH1 PXN CYC1 PDLIM2 WARS1 RRP1 FRMD4B GZMB RAB37 CEP83 JUND HK2 ARHGAP4 UCP2 C19orf12 SOS1 PAK2 KDM5A RNF167 SLF1 TRIB2 HNRNPL SETDB1 SAMD9L PCM1 MAFK TNFSF14 PRDX6 RAP2C WSB1 RFLNB GLIPR2 SLAMF7 FLNA CBX4 PPP6R3 SGMS1 CCDC92 HIVEP2 PLD2 TMEM63B DUSP16 PON2 APEX1 MRRF EPS8L2 MEX3C MAP4K1 ATF7IP GADD45A CD109 SARDH ALS2CL PLAU SEMA4C MAT2B CMTM3 RETREG3 RRP12 IFRD2 SQSTM1 LMNB2 P2RY8 EIF4EBP1 ITGB5 MTHFD1L COL7A1 SHTN1 DIP2A CNOT8 STMN3 NDUFS2 PITPNA NECTIN4 PTPRJ RIN2 SREBF2 CRIP1 PSMB9 SEPTIN7 AHNAK CDKN1B AKR1A1 P4HB ARHGEF3 BCL6 DPH2 ITGAV ABRACL SIRPG LBR JAML MAST3 STOM FCMR SFI1 PIK3R1 NDUFA3 LZTS2 BICD2 KLRK1 CYFIP2 ERAP2 AK1 FBXO33 PRR5L ITGA3 BTN3A3 FOXO1 SYK PPP1R16B CAB39 CNOT11 CCDC88C PPP6R2 LMO4 SLC16A3 EVPL POLA1 IRF3 NR3C1 GNGT2 ADAR STAT5B RGCC NR4A2 NLRC3 VAV3 EPPK1 C9orf78 TAB2 DOCK8 DSP EIF4G1 TIPARP ROCK1 ZNF83 PRPS1 LDHB CDK17 IFITM2 TWSG1 CYTIP SELPLG PTGES2 PPM1A DUSP7 SYNRG ISG15 LTA4H ICAM3 NOTCH3 CYTH4 DERL1 ANKS1A PUM2 KAT7 MCM7 FMNL2 TSC22D4 RACK1 DST ATAD1 USP9Y CYB5R1 RSBN1 CHID1 DDR1 PISD UBA52 PABPC4 SNRPB2 SCRN1 TRIP10 GATA3 CBX5 LAMA5 GIMAP7 ATP5MC2 SMAD7 FHIP2A ZNF831 CCND2 SREBF1 PIK3R2 ACTG1 PRCP CNNM3 KHDC4 PRKDC STYX YIPF5 MACROH2A1 ZEB2 RGL2 CAPZB PLEKHA1 LRP1 SEMA4B GOLGA7 NAGA SMAD5 PPP1R12A SSH3 SCAF8 GSN ITGB4 GMPPB RXRA MIER1 NFKBID DYRK2 STX7 MCL1 FHL3 ZBTB38 RINL STK17B FYRD1 JPT2 RFFL VAV1 ETS2 EIF4EBP2 CFDP1 RUNX2 PARP10 RNF4 FGFR1OP2 IL10RA MXD1 CARNMT1 GALM KIF13A LRRC8C ETS1 FNBP1 ARL4C MTA2 RAB1B OGDH ZFYVE28 UBXN4 ARF6 MYO6 LCK PTPN12 TWF2 PES1 CLUH LRRFIP1 NDUFB11 ATM EED P4HA1 PPP1CA CD40 SHFL CDK4 IRF8 SYVN1 CALM3 REST PPP6C SCML4 CIB1 TBC1D8 DEDD2 ZNRF1 KRT5 DZIP3 FUT8 SLC66A2 SLC43A3 ELF3 LSM8 TTF2 HABP4 ZC3H18 RORA TMEM176B CD3E YPEL2 MFNG GOLIM4 ZBTB7B POLD1 TNFAIP2 ABCG1 TIMM13 ABHD12 HMGN3 TSPOAP1 HSPA8 CD200R1 SLC29A1 PPP1R14B CXCL16 STMN1 FAM43A SWAP70 MARCHF7 KANSL1 ITGB7 MXRA7 STK4 B2M KIFC2 VEGFB TSR1 UXT CTC1 ARPC4 SNX17 CEP85 COLGALT1 USP36 PRRC2B HRAS TSHZ2 SGK1 CNOT6L CAMKK2 ETNK1 CDKN2B SVIL MAN1C1 CD58 ZNF609 RAP1A SLC39A11 PRPF6 CD6 FNDC3B MYCBP2 GSDMD DHRS3 WLS ARHGDIB PLXNB2 H1-4 DOCK2 EXD3 RNPEPL1 ZBTB25 EPN1 PAK1 PER2 AOAH PDLIM5 RILPL2 SUSD3 RHOF UHRF2 PEA15 GPR183 S100A9 SERPINB5 APBB1IP MARCKS NPTN GCC2 PPM1K S100PBP TFE3 EGLN3 PAXX ZZEF1 REEP5 ATP6V0E2 IRF7 PLOD1 NKG7 SIT1 EOMES CHORDC1 SENP7 ARID5A CHD3 TPST2 TNFRSF25 TTC13 RNF19B DGKA CBLB MAF PRDX4 S100A2 CALU FAS RGS1 PRR14 LRRK1 RECQL5 PDE7A LPP C21orf91 KHSRP IFI27L2 ZBTB1 RFTN1 YOD1 NINJ1 INPP5K RHOG CDC42SE2 DDX6 CTPS1 MYO15B TMX4 KDSR MAFB YPEL3 CEBPB NUDT16L1 CDC42EP3 FCHO1 UBALD2 RPRD2 TPD52 OSBPL8 ICAM1 GPR171 IMPA2 LAT SERINC3 UQCRC1 FGD3 LCP2 AP2B1 CHMP4A CLK1 CENPW YBX3 EFCAB14 MEF2A HSPB1 SEPTIN1 JAK3 TYMS SLC7A1 RCOR1 AP4B1 NINJ2 CELSR1 RALGDS PGRMC1 CTSB HELZ TLK1 TNFRSF1B MAP3K6 SPN ARPIN ATOSA S1PR4 ENOSF1 NFATC3 ARHGAP9 PPP1R16A SNTB2 DUSP2 N4BP1 KNTC1 ETV6 ADD3 GTPBP4 OAS2 BCOR GPSM3 ZDHHC20 FXYD5 HMG20B ITGA2 METTL23 DLG5 ADD1 OTULIN APOE PPP2R2B NHSL3 SLC44A1 NPC1 GNS LPAR6 RGS14 SLC7A5 TGFBR2 ARHGAP26 GBP3 MKNK1 PLEKHA2 RASA2 MLLT1 RARA FLOT1 HES1 RASGRP2 TLN1 BBLN TENT5C PPP1R18 CRTAM DOCK7 VEGFA CDR2 SEMA4D TSPYL1 DSE MAP1LC3B SP100 SEPTIN9 ADAT1 GLS TELO2 DHX34 RNF149 DIAPH1 MANBAL RNF141 DCAF16 TYMP ST8SIA1 GZMA PRKCD PKP1 RDH13 RGS10 RAB8B ANAPC16 KLF2 TUBA4A KLRC4 HCST ITGAL CENPP RC3H2 BPTF SNX8 RAP2B CLN3 PUS7 IQGAP1 MYDGF CCR5 ISG20L2 ZBTB7A BCL3 ZNF800 UBE2D2 TOB2 MLLT6 IL20RB TTN GNAQ STAT5A TNPO2 PACS1 SH3PXD2B PPP1R13L FMNL1 NCKIPSD SKIL CAPG HAVCR2 PYHIN1 CEP85L EPHA2 TNIP3 RHCG FASLG CAMK4 SLC16A7 NUDT16 PDXK IFITM3 SH3GLB1 EP300 RBL2 NDC1 DNAJA1 GPR155 CEBPZ SLA CTTN CD82 NUP210 TXLNA ID2 DDX3X DYNC1LI2 C6orf132 SYTL2 SH3BP1 VAMP2 CD247 GAA ALOX5 SLC11A2 CISH IL9R STAMBPL1 IER3 RGS12 SLC15A3 MS4A6A LIME1 NUSAP1 PDIA6 CTSZ PIAS2 DDX60 P2RX5 ZNF266 PERP GBP4 VPS26B RNF44 ATP11B ITGAX VARS1 IL27RA C16orf54 PLXDC2 EMP1 PPP3R1 LAMP2 ZNF768 KDM5D PIK3CG CORO1C TRMT1 FLI1 CD69 CSF1 MAL2 SEPTIN8 WIPF1 ANXA2R ZNF644 BICDL1 RCAN3 TMC8 FAM107B PPP2R3B PTBP3 CAPRIN2 CLEC2D TCF4 SMARCA2 PLCG1 CCNL2 ZNF217 RAB13 N4BP2L2 ZNF862 TAOK1 AKAP13 TRIM29 EGLN1 CD27 PKM CTLA4 MYL12A TBCB NDUFA5 SERPINB6 ERC1 C1QC CPD PIN1 HSD17B4 HSPA6 TRAT1 DBNL PAN3 PTPRA FBXW2 KIF21B MAPK1IP1L AEBP2 LEPROTL1 C1orf21 GPNMB PHF3 PRKCQ CREB1 CCL4 TNFAIP3 IMMP2L KIAA0232 LPXN SDHA ODR4 PPP3CC CALHM2 PUM3 PLCG2 PTPN22 RAB27A EID1 PNN MYO1F RASSF3 PLXNA1 SAP18 CDC14A RNF139 HACD4 PI4K2B C11orf58 KRT16 MYH9 NCKAP1 CNN2 CCND3 SLCO3A1 GGA1 MED15 RASA3 MROH1 MTCL2 HUWE1 S100A4 IQSEC1 KLHDC4 PMAIP1 BCL7B SUZ12 ARHGAP25 ITPKB RNF144B NFIC CCNI CLIC4 CALM1 ZNF101 PIM2 NRBP2 PLEKHM2 XRN1 GPR15 SERTAD2 TMF1 THEMIS PPP2R5C NCOA7 OASL UQCRB SS18L1 EPAS1 SFN ADCY7 HELZ2 PDLIM7 APOBEC3D TPRA1 PBXIP1 RHOB MCM3 TPD52L2 EPB41 NOP53 FLT3LG FYCO1 FBXL17 NAPRT MFHAS1 CARD11 BCL9L SRRT ATP2A2 MOB3A EPSTI1 PLAAT4 SUN1 ATRX CD47 PGD TRIM14 NCAPG2 ASAH1 MACF1 NET1 GNA15 SIDT1 IL16 DUSP4 KCNAB2 CCSER2 CKLF NSA2 GRK2 LAPTM4B ANKRD13D ITK DYRK1A TMT1A AIP ARHGAP30 PHTF2 SNRNP200 GBP2 SERPING1 PLXNB1 LBH MYC CLK2 HAPLN3 PTK2B RUSF1 APOL1 P4HA2 PER3 ZBP1 PLCB2 TRIP6 SYTL1 ELOVL5 CHURC1 SAMD9 PLCB3 EIF1 CNOT12 MAML1 AEN EXT1 DAZAP2 CEP170B ARHGEF10L UTP6 YWHAB XPNPEP1 MCOLN1 AGFG2 CCNDBP1 CITED2 DENND1C RAP1GAP2 RASSF2 GMFG STK38L ATP2B4 TXNDC5 SCPEP1 TNFSF13 REV1 SLC25A38 UNC13D CD38 SYAP1 ARHGDIA PDCD4 CCDC50 KAZN CD14 CERK FLCN GON4L EHF ZC3H6 MYADM GNG2 CEP120 RPRD1A PDCD1 PRKACB PCSK7 BMP2K FKBP8 LAMB3 CD52 OPTN DENND4C FURIN C12orf57 GPRIN3 ARPC2 SATB1 PPP1R12B MIMS1 B4GALT1 TMEM248 SLFN11 NSD3 HDAC3 USP20 KLF10 GPR174 PITPNM1 CDKN2A PLEKHG5 TRRAP TNS3 C8orf33 PCF11 INPP4A SIN3B RMND5A ZNF783 LONP1 SOCS1 KRT15 ATL2 JAG1 HIPK1 KLF5 CTTNBP2NL SLC5A3 TACC1 NHERF1 MPHOSPH8 CD2AP MYO19 CCL5 ITM2C PTOV1 LRIG1 FAM78A MFSD12 ACSL5 CLASRP RELT LRRFIP2 MT1X CASP3 PDK1 NECTIN1 HNRNPF RNF19A PLSCR1 CTNNBIP1 PIK3AP1 IPCEF1 MID1IP1 UCK1 LAD1 CLCN7 BAIAP2 NAP1L4 NBEAL2 SLC25A46 PRAF2 TGFBI DGKZ ALCAM HAUS5 MBNL1 WAS AGRN MSL2 TLE5 TUT4 GZMK RNF213 PSD4 ARID3A IRF9 ARCN1 IRAK4 STAT6 SP140 PPP4R3B DEK SHISA5 HS6ST1 SERPINB13 PTGER4 ADAM19 HIPK2 RHOQ GPR68 JMJD6 NCOA1 LIX1L KAT6B GZMH DHRS7 SEPTIN6 GYG1 CDCP1 KRT8 TANC2 PTPRC NME2 STK17A PAG1 MCM5 SLFN12L SERINC1 MKLN1 ERRFI1 TMEM165 CD24 FERMT3 ARL8B IL18BP GRAP2 MEF2D SIL1 IRS2 ADAM15 ARHGAP35 CDKN1A IKZF1 R3HDM4 MBD1 AGA LAIR1 SLA2 TSPAN14 TAX1BP3 OXNAD1 ASF1A ARID4B TNFSF9 FAM162A POLR2B PLXND1 GCHFR HECA ELMO1 SHOC2 CFLAR CD8A LPIN2 POLR2G WDR82 RCN1 HNRNPUL1 LIMK2 RBM47 RIPOR1 CLDN1 IRF1 CASK EBNA1BP2 EVI2B CCDC97 LIG1 CYLD MAPK13 PDE8A PFN1 HSPG2 BAIAP2L1 TMEM71 TAPBP LSR DVL3 CD99 FAM111A CARM1 UTRN TNFRSF9 COQ10B CSGALNACT2 TFCP2L1 TOX CREG1 PRF1 ARRB2 CD83 DPYSL2 SERGEF KRT6A BCL11B PRDM1 ULK1 CD96 PTPN4 MPZL3 FUCA2 CD5 JUP PSTPIP1 PHC3 LARS1 MAN2B2 RAPGEF6 TUBGCP3 IRF2 QKI TRAF5 UBASH3A CEBPG TRIR GIMAP6 NAGK NOTCH2 ARL6IP5 APBB3 NEMP1 TIMELESS SDC1 SEMA3F CCDC88B PHC2 RPF2 FAM117A MAP3K13 GRK6 CHST11 TBCC KAT6A BTG1 PTPRF LAX1 ZBTB4 TUBB4B AHR ZFP36L2 MBD3 BTBD9 DUSP3 ACTB PPARD SH2D2A CD37 AHDC1 TUFT1 AAK1 SELENOS FAM89B CPNE1 HDAC4 ZC3H12D INTS6 ADI1 LGALS8 STX11 EGR1 NRP1 KRT13 TNIK TP63 UBE2E2 ACSL1 ICOS PLBD2 ABCA1 FAM53B IK SHB IL2RG SPPL2B SIPA1 ARHGEF6 MLLT3 PHPT1 DAG1 KAT2B GRK5 GLIPR1 CCNG2 SOCS6 CSF2RB SRSF1 STAT4 CST7 IL13RA1 ZNF148 MVP COX14 FBXW7 ZEB1 HES4 MYO1E MTHFD1 UBE2A PPP1R7 ADAM9 TERF2IP GIMAP4 KLF13 CGGBP1 ARHGEF1 SYT11 MYO1G MYSM1 DNAJA2 CSF2RA DDX23 FBXO32 CNTRL FRYL TNKS2 BIRC6 MOB4 COX7C CLEC7A BRI3 G3BP2 TMSB4X DSG3 SERPINH1 ASXL2 TGFB1 PARVG PICK1 TBX21 IKZF3 SLC71A1 SH3BP5L NFIL3 SOD1 CLINT1 MAPRE2 RNF130 PLCXD1 ITSN2 ID1 DENND2D MX2 STIM1 GPC1 LANCL1 APOL6 PSME1 HMGN4 LY6E TACSTD2 NIBAN1 BLTP1 ZNF532 H1-0 GPR132 INPP5F ATP13A3 CTSH ZBTB2 SACK1H SMPD1 GTF2H4 HEBP1 IER5 MDK LAG3 ZC3HAV1 GALNT10 SLAMF6 CYTH2 IL21R SKI TC2N SSR2 CHAF1A ST6GALNAC6 EFNA1 PPP4R3A SGTB BCL2L2 ST3GAL1 FCHSD1 RNPEP KIAA1671 PLA2G4B DYNLRB1 PNRC1 RNF10 TSC22D3 FBRS FHIP2B SYTL3 SYNE2 THBD FANCI ADGRE5 PTTG1IP CTNND1 RAI1 KBTBD2 TFRC APLP2 ABCD1 RRBP1 LTBR DNM2 CELF2 PATZ1 HIGD2A P2RY10 NRIP1 ETV1 NECTIN2 IDS NEK6 EMP3 FER FYB1 PCNX2 ABCC5 ALDH3A2 BCKDK STIM2 CHMP7 RAB4B FBXW4 LAPTM4A INCENP CORO1A RASAL3 GNAI2 SP4 TIMP1 JUNB ZBED1 AKAP11 SLC39A1 ZNF331 TBC1D10C CD7 SH3PXD2A RBM33 SCARB2 RNF38 FOXP1 NARS1 S100A16 CFL1 SH2B3 SLC43A2 SPTSSA TRANK1 CD28 HERPUD2 PPIF ZDHHC18 ISG20 DYNLL2 PARP8 GRINA CLIP4 SF3B1 CHST12 SPTY2D1 BASP1 EIF4B NCF4 MIB2 CWF19L2 C12orf75 GSTK1 NPC2 TRAK1 ABCA2 SH3YL1 USP11 CLEC2B SLC6A8 FOXN2 LPAR2 TNFRSF10B C1QB DR1 RCC2 HERPUD1 PELO AUTS2 BTN3A2 HBP1 ACVR1B TOMM7 KLF4 TMA7 FSCN1 CMTM7 SCO2 PDE4D GRN STK10 GBP5 TPM2 USP38 ACSS1 THOP1 STX3 MOAP1 EPHX1 MICALL2 ACAP1 ITGA6 PRMT2IP SP3 POLR3GL MBP ATXN7L1 CDYL2 SLC2A3 GOLPH3 RNF166 GYPC ZYX RBM38 CLN6 EML4 LPIN1 EVI2A NDUFB8 HSPA1A CLSTN3 CD81 WDR77 ITM2A EVL ZNF507 MAGED2 ABL2 PTPN7 HEXIM1 CSNK1E NME1 PPP2R5A TBC1D10A ITPKC ADORA2A COG5 ALOX5AP TMEM181 IRF6 UFC1 ATXN7 INTS3 YTHDF3 PIK3CD ARAP2 ATXN1L EIF4E3 IFNGR2 ECHDC2 CKAP4 TAF7 TTLL12 SH3BGRL3 MRC2 TRIOBP TAF10 PLAUR RAB11FIP4 EMB SLC25A37 DOCK10 APOBEC3C DENND5A PLEKHF1 FASN TESPA1 LDLRAD4 ITGB1
